Paper: PMC3608612
Gene lists read by software from the paper's tables and supplementary files (Rummagene). Names were converted to human gene symbols, whatever the organism studied; row order is not kept.

Column: pone.0059223.s001.docx-0-Gene_Symbol
Caption: dependent on p53. From the obtained data set, we selected 128 known p53-response genes (**Table S1**)  Genes used for heatmap analysis. Raw data from the array analysis are shown.(DOCX)  Click here for additional data file
Genes (130): ABCB1 ACTA2 ADGRB1 AIFM2 ANLN APAF1 APC ARID3A ATF3 BAX BBC3 BCL2L14 BCL6 BDKRB2 BID BIRC5 BNIP3L BTG2 CASP1 CASP10 CASP6 CAV1 CCNG1 CCNK CD82 CDC25C CDKN1A CHMP4C COL18A1 COP1 CRYZ CTSD CX3CL1 DDB2 DDIT4 DDR1 DKK1 DNMT1 DUSP1 DUSP5 EDN2 EEF1A1 EGFR EPHA2 FANCC FAS FDXR FIP1L1 GADD45A GDF15 GML GPX1 HGF HIC1 HRAS HSP90AA1 HSPA8 HTT IER3 IGFBP3 IRF5 KRT8 LGALS3 LIF MAD1L1 MDM2 MET MLH1 MMP2 MSH2 NDRG1 NLRC4 NOS3 ODC1 P2RX6 PCBP4 PCNA PERP PIDD1 PLAGL1 PLK2 PLK3 PMAIP1 PML PMS2 PRDM1 PRKAB1 PTEN PTK2 PYCARD RABGGTA RB1 RGCC RGS3 RNF144B RPS27L RRM2B S100A2 SCARA3 SCN3B SEMA3B SERPINB5 SERPINE1 SESN1 SFN SH2D1A SLC19A1 SLC38A2 TAP1 TGFA THBS2 TIGAR TNFRSF10A TNFRSF10B TNFRSF10C TNFRSF10D TP53 TP53AIP1 TP53I3 TP53INP1 TP63 TP73 TRIAP1 TRIM22 TRPM2 TSC2 TYRP1 UBD VCAN VDR
